Gene lists read by software from the paper's tables and supplementary files (Rummagene). Names were converted to human gene symbols, whatever the organism studied; row order is not kept.

Genes (6): C6, C5, C7, C3, C2, C4A
Column: 41598_2018_25671_MOESM3_ESM.xlsx-Demographic_and_number_per_cont-context
Caption: Supplementary Dataset 2

Paper: PMC5940802
